Paper: PMC13555821
Gene lists read by software from the paper's tables and supplementary files (Rummagene). Names were converted to human gene symbols, whatever the organism studied; row order is not kept.

Column: v1.xml-TABLE_1-Gene
Genes (7): CDK12, CTNNB1, ERBB2, KMT2B, PBRM1, TERT, TP53
